Gene lists read by software from the paper's tables and supplementary files (Rummagene). Names were converted to human gene symbols, whatever the organism studied; row order is not kept.

Genes (141): ABCF2, ACVR2A, ADORA2A, ADPRH, AKAP13, AKT2, ALDH2, AMOT, ANO4, ARHGAP20, ARPC5, ARPP19, ATN1, ATP13A2, ATXN2, AVL9, B3GNT2, BEST3, BRD1, BRPF3, BTN3A2, C11orf42, C19orf25, CCDC125, CCNYL1, CDC25A, CERS6, CHORDC1, CKB, CLCN7, CLEC14A, COPS8, DDX52, DHX15, DIRAS2, DOCK1, DYNC1I1, EBF1, EFHC1, EFNB2, EIF2B2, EIF2S3, ELF4, ENPP6, ERG, ERICH3, FAM120AOS, FAM219A, FBXW11, FGF1, FHAD1, FRYL, GALNT7, GID8, GLIS3, HAPLN1, HEPACAM, HEXIM1, HOXA10, IYD, KCNJ2, KDSR, KIF21B, KLF6, LHFPL4, LRATD1, MAD2L2, MAFG, MAPK11, MAPK14, MAPK8IP3, MEOX1, MEOX2, MLXIP, MRPS18A, NACC1, NAPEPLD, NCS1, NMT1, NOB1, NR6A1, NSL1, NUDT21, NUP35, NUP50, PACSIN1, PAFAH1B1, PAX2, PDE4D, PDPK1, PHLDA3, PIKFYVE, PIP4P1, PLEKHA6, PM20D2, POU4F2, PPP2CA, PRDM4, PURA, RAB18, RAB4B, RALYL, RASA3, RBM24, RECK, RETREG2, RETREG3, RFLNB, SERF2, SESN1, SIK2, SLC38A9, SLC46A1, SNRNP48, SORCS1, SPPL2B, SPTLC1, SRPRA, SRRM1, SSX2IP, SWAP70, TBC1D20, TMEM161B, TMEM18, TRIM22, TSC22D3, TSPAN5, TXN2, UBAC1, UBQLNL, USP43, VPS33B, WDHD1, WDR37, WIPI2, YJU2, ZBTB33, ZC3H12B, ZNF100, ZNF197, ZNF480
Column: 1476-4598-13-123-S17.xlsx-Additional_File_17-Unnamed_1
Caption: [62,63] and miRWalk [64]. The top 500 target genes for each miRNA (Additional file **17**)  Additional file 17The top 500 potential target genes identified for each differentially expressed miR-15a/16-1 cluster microRNA member in paediatric AML  Click here for file

Genes (140): ABCA8, ABHD2, ACTR2, ADRB2, AHNAK2, AK7, ALAD, AMOTL1, ANKRD6, ANKS6, APOBEC2, ARFGAP2, ARL11, ARPP19, ARPP21, ASB5, ATXN7L1, BACE1, BCL2L11, BHLHE41, CACUL1, CC2D1B, CCND2, CCR9, CLBA1, CLCN5, CLEC16A, CNNM3, COG5, COL24A1, COX15, CREB1, CSNK1G1, CST9, DAPK1, DCLK1, DCN, DDX52, DENND6A, DOCK3, DSG3, EIF4E, ERAP1, EYA1, FAM216B, FBXW7, FCF1, FGF2, FLNB, FOXK1, FOXN3, GALNT5, GCLC, GFAP, GLCCI1, GNB1L, GPR183, GRIN2A, HAS3, HERC6, HOXD1, HSPB7, IDH3A, IFNLR1, IL16, IPO9, KCNH4, KRT40, LGI2, LIPH, MAL2, MAP4, MAPK9, MLLT1, MLYCD, MMAA, MON1B, MPP7, NAPEPLD, NISCH, NLGN4Y, NOTCH2, NSL1, OSBPL9, PAPPA, PCDH9, PEX13, PIP4P2, PLEKHA7, PLEKHG4B, PNMA2, POLR3G, PPIH, PRRC1, PRXL2B, PTPN3, RAB15, RAD50, RASGEF1B, RASGEF1C, RBM5, RBSN, RGMA, RHPN1, RNF41, SACM1L, SH3PXD2B, SLC12A2, SLC16A14, SLC19A2, SLC25A42, SLC26A2, SLC31A1, SMG6, SOCS6, SPOUT1, SRSF12, SSR1, STAM2, TAF8, TENT5D, TET2, TMEM184B, TRIM35, TSFM, TYSND1, USP15, USP25, VGLL2, WIF1, WSB1, ZC3H6, ZDHHC15, ZNF362, ZNF417, ZNF423, ZNF449, ZNF485, ZNF497, ZNF609
Column: 1476-4598-13-123-S17.xlsx-Additional_File_17-Unnamed_2

Genes (138): ABCF2, ADAMTS18, ANKS1A, AP1G1, ARF3, ARHGAP18, ARHGAP26, ARL10, ARL8B, ASB7, ATP6V1C2, B3GLCT, BCL9L, BNC2, BTBD9, BTRC, C1QTNF6, CAP2, CARNMT1, CBX3, CDC42SE2, CDC50B, CDK17, CDKN1A, CHD2, CHMP4B, CHN1, CLSTN1, COL9A2, COPS2, CREBRF, CYBB, CYP1B1, CYP21A2, CYP2S1, DCAF8, DCN, DDX3X, DMTF1, DNAAF9, DPP4, DTNA, DVL1, ECT2, EIF4EBP1, EML1, EPB41L1, ESRRG, EXT2, FCRL2, FGF5, FGFR1, FNTB, FUT9, GGA3, GHR, GLT1D1, GSKIP, HECTD1, HEMK2, HEYL, HNRNPA0, HS3ST5, HSPA4L, HTT, IBA57, ICA1L, ILF3, IP6K3, JMY, KIF5A, KLF17, KPNA6, LZTFL1, MAP2K1, MAP2K7, MAP4, MAPRE1, MMAB, MOCS1, MPHOSPH6, MSS51, MUCL3, NCKAP1, NSF, OSBPL10, OSCP1, PDIA6, PHF19, PIGK, PLAG1, PLEKHA7, PPIF, PTPRT, RAB8B, RAD50, RAP2C, RASGEF1A, RASSF6, RBM33, RCOR1, RFK, RNF41, RSPO1, RYBP, SEMA3D, SEMA6D, SEPTIN11, SEPTIN9, SIDT2, SLC30A7, SLC31A2, SLC34A2, SLC46A1, SLITRK4, SNX33, SPATA2L, SPRYD3, SRSF2, STXBP3, SUPT16H, TAB3, TRAPPC6B, TRIM35, TRIOBP, TTC14, TXNIP, TYSND1, USP20, VAT1, VPS4A, WARS2, WFDC5, XRRA1, ZKSCAN2, ZNF425, ZNF652, ZNF816
Column: 1476-4598-13-123-S17.xlsx-Additional_File_17-Unnamed_3

Genes (139): AADAT, ABCA1, ADK, AMER1, ANAPC13, ANKS4B, AP1S3, ARHGAP26, ARK2C, ARL4C, ARSK, BTLA, C2CD2, CARM1, CCDC127, CCDC88B, CCNJ, CCNY, CCR9, CD28, CDKN1A, CEP128, CFAP45, CKB, CLCN4, CNOT6L, CNST, CNTNAP1, COL12A1, CRY1, CSF1R, CTDSPL, CTNND1, CYB5D1, CYP21A2, DAPK3, DIP2A, DUS4L, DUSP3, DVL3, EIF4G2, ESRRA, ETF1, EXOC5, EXOC8, EXOSC8, EZH1, FBXO45, FECH, FGF7, FKBP1A, FLCN, FOXF1, GATAD2A, GPATCH8, GPR88, GRK2, HDGF, ICOSLG, IGSF3, INCENP, IRGQ, JAG1, KCNG3, KIF1B, KIF21A, KIF23, KIF3A, KIF3C, KIF5C, KLHL32, LAMP3, MAP3K20, MAPRE3, MAT1A, MBNL2, MDN1, MICOS10, MIER3, MIPOL1, MTPN, MXD4, NT5DC1, OSBPL11, PBX3, PDAP1, PDCD4, PEAK1, PIK3AP1, PLA2G15, PLS1, PNPLA6, PNRC1, POLQ, PPIF, PRICKLE2, PTPDC1, PTPRT, RAB11FIP2, RAD23B, RCOR3, RFLNA, RGMB, RGS22, RNASE11, RNF24, SEC14L4, SH3GL2, SHOC2, SLC20A2, SLC35F1, SLC36A1, SNRNP48, SNX30, STOM, TAF5, TAF8, TATDN3, TFCP2L1, TIMM13, TMED3, TMEM255A, TOM1L1, TOPORS, TRAM1, VTA1, WAPL, WARS2, WBP11, WDR37, WWC1, YLPM1, ZHX1, ZMPSTE24, ZNF211, ZNF273, ZNF622, ZNF654, ZSCAN22
Column: 1476-4598-13-123-S17.xlsx-Additional_File_17-Unnamed_4

Genes (141): ABCC5, ABLIM3, ABTB2, ACOX1, ADA2, ADARB1, AGO1, ANKRD13B, ANKRD46, APOOL, AXIN2, BET1, CAMKK2, CCDC112, CCDC50, CCNE1, CCNT2, CD80, CDR2, CFAP47, CHERP, CHRNA4, CINP, CKAP2L, CLHC1, COL4A3, CPM, CPXM2, CRHR1, CTDSP2, CTNNB1, CYFIP1, CYP2C18, DCUN1D4, DCX, DEF8, DLG3, DNAJC21, DSCAM, DSTYK, DUSP9, EFNA3, ELAVL2, EPHA3, ETV4, ETV6, EXOC2, F7, FAM32A, FAM76B, FAM91A1, FASN, FBXO32, FGF7, FGFR1, FKBP1A, FOXP4, FRA10AC1, FRS2, FURIN, GLT1D1, GORASP2, GPR63, GSE1, HEY2, HSPG2, ICOS, INSR, KCNIP1, KCTD20, KIAA0930, KIF1B, KIF5B, KLHL26, KLRG1, LAMC1, LATS2, LCN10, LDB3, LSM11, LSMEM2, MACROD2, MEGF9, MLLT11, MRPL37, MTAP, MUC20, NAMPT, NFAT5, NRBP1, PABIR3, PARP14, PCDH17, PDCD11, PODXL, POLR1A, POLR3F, PPM1E, PRKD3, PSIP1, PTCD3, PTPN18, PXMP4, QSOX2, RAB4B, RAF1, RNF111, RNF217, RNPS1, RPRM, RTKN2, SALL3, SFT2D1, SHANK2, SLC30A8, SMG6, SMURF2, SOCS4, SOX30, SPRED1, SRRD, TASP1, TBC1D32, TBPL1, TBX2, TENT2, TERB2, TMEM132B, TMEM198, TRAM1, TSPAN9, TXNIP, UBE4B, UBR3, VTI1B, ZC3H12C, ZDHHC23, ZHX1, ZNF548, ZNF792, ZNF81
Column: 1476-4598-13-123-S17.xlsx-Additional_File_17-Unnamed_5

Genes (137): ABCF1, ABTB2, ACSL1, ACTR1A, ADAT2, ADGRF5, ANK2, ANLN, AP2A1, ARL3, ASB6, B3GALT6, BICRAL, BRD1, BTLA, C1orf21, C2CD4A, C2orf42, C4orf33, CAMKK2, CCR5, CDC14A, CDC37L1, CFL2, CMTM5, COL4A3, CPEB2, CUL2, CYP24A1, DAZL, DCBLD2, DCP2, DCTN2, DDIT4L, DENND6A, DLST, DNAJA2, DNAJC25, DNAJC27, DNM1L, DSG2, EDA, EEF2K, EFNB1, EGR1, ELF1, EVC, EXOC5, EXOSC1, EZH1, FAT3, FBXO27, FBXO41, FGFR1, FKBP5, GAS2L1, GATD1, GCLC, GLS, GLUD1, GRK3, HIPK1, HORMAD2, IKZF2, ISLR, KIAA0930, KIFC3, LAMB4, LARGE2, LONRF2, LRATD2, LRRC17, LYSMD4, MAP7, MBD1, MCU, MDGA1, MED26, MGAT4A, MMP24, MOB4, MTHFR, MYLK, MYO5A, MYRIP, NDST1, NEBL, NOD1, NT5DC3, NUP188, NXPH1, NXPH2, OSBPL3, PCSK6, PDPR, PEMT, PFKFB4, PGRMC1, PIK3IP1, POU6F1, PRRC2C, PSKH1, RALBP1, RBBP6, RBM12, RTF1, SAP18, SCN3B, SESN3, SIAH1, SLC9A8, SLITRK1, SNRNP48, SOX30, SPICE1, SPMIP4, TAX1BP3, TBC1D2B, TEX261, TIMM13, TLK1, TMED10, TMEM130, TMEM184A, TMEM86B, TOLLIP, TRPM6, TYRO3, UBLCP1, UBR3, UPRT, VASH1, WDR33, WIF1, ZBTB9, ZDHHC15, ZNF169
Column: 1476-4598-13-123-S17.xlsx-Additional_File_17-Unnamed_6

Genes (138): ABCF2, ACACA, ADCY6, ADGRA2, ADGRL2, AEBP2, AKAP13, ALDH1A3, ARAP2, ASB6, ASTN1, ATP6V1C1, ATRNL1, BPTF, CACUL1, CAMKK2, CARD8, CASZ1, CCDC28A, CDS1, CELF2, CLDN2, CLDN23, CLEC4F, CMTM4, CNN3, CNTRL, CX3CR1, CYP1A1, CYP27B1, CYP2U1, DACH1, DCUN1D3, DDX53, DGCR8, DLL1, DLX4, DNAL4, DPYSL3, DTNA, EIF1AX, EIF2S1, EML5, EPHA7, ERICH3, ESCO1, EXT2, FAM91A1, FERMT2, FKBP1A, FKBP1B, FLACC1, FLNB, FXN, GAB3, GABPA, GCNT4, GDI2, GLRX, GLUD2, GPN3, GPR83, GRK6, HELZ, HOXC8, HTR2A, ITK, IVNS1ABP, LIN54, LRCH4, LRIG3, LRRC15, LRRC17, LRRC58, MAPK8IP2, MBP, MED9, MKNK1, MMD, MRAS, MTMR11, MYO5B, NFXL1, PAG1, PAK2, PARM1, PLCB1, PLEKHA1, PPARA, PPM1L, PPP1R14C, PSMD7, PWWP2B, RAB6B, RBM6, RFLNA, RPP30, RRAGA, RSBN1, RSPO3, RTN3, SATB2, SCAMP5, SDHAF4, SLC1A2, SLC44A5, SLC6A14, SMIM21, SMNDC1, SMYD1, SPHK2, ST8SIA5, STK35, STK38L, STXBP5, SUSD6, TBC1D20, TBC1D2B, TCFL5, TDRP, TEX261, TFAP2D, TMPRSS15, TOM1L2, TRIM9, TRMT2A, UBAC1, UBE2Q1, UNC13A, USP22, VCL, ZBTB9, ZFP1, ZKSCAN4, ZNF445, ZNF507, ZNF585A, ZNRF2
Column: 1476-4598-13-123-S17.xlsx-Additional_File_17-Unnamed_7

Genes (140): AAK1, ADGRL1, ADH7, ADSS2, AFF4, AGPAT3, ALCAM, ALDH1A3, AQP11, AREL1, ARFGEF2, ARFRP1, ARHGEF4, ARID2, ARL2, ARMH4, BCL2, BLCAP, BMP8A, BRMS1, C15orf40, CAMKK2, CAPZA2, CC2D1B, CCDC9B, CD164, CDKN2B, CELF2, CHRNA5, CHRNB2, CHST6, CLASP1, CLCN3, CMTM3, CMTM4, CMTM6, CNR1, CPD, CPEB2, CPOX, CRIM1, CYP1B1, DBT, DDX6, DIS3L2, DMP1, DRD1, DTNA, DYNC1LI2, EFNB1, EGLN2, EPHB4, EPS15, FAIM2, FARSA, FBN2, FGF2, FOSL2, FXN, FYB2, GOLGA4, GPC6, GRB10, GTF2H5, HIC2, HMGB3, HNRNPR, HTR4, ITGA11, KANSL1L, KBTBD2, KCNA1, KDM1B, KIF2C, LRP10, MBNL2, MDGA1, MED15, MYO5A, N4BP1, NCOA7, NFAT5, NFATC3, OTUD3, PAQR3, PARP1, PATE1, PDCD1, PELI2, PHLPP2, PIK3R1, PLEKHJ1, PNRC2, PODN, POLI, PPARGC1A, PPIL4, PPM1D, PRKCI, PUF60, PWWP2B, RAB10, RBBP9, RCBTB2, RNF133, RNF144B, ROBO4, RSBN1, RUFY3, SEMA3D, SLC22A12, SLC31A1, SLC9A8, SLFN13, SNX11, SNX18, SORCS1, SPIN4, ST3GAL6, STOX2, SYNE1, TFG, THAP6, TMEM132D, TMEM74, TMTC2, TPPP, UBXN4, USP14, WNK3, WWP1, XDH, ZBTB18, ZCCHC2, ZFP28, ZIK1, ZNF257, ZNF346, ZNF500, ZNF664
Column: 1476-4598-13-123-S17.xlsx-Additional_File_17-Unnamed_8

Genes (133): ABCA13, ABI2, ACKR5, ACSBG1, ACSM1, ADCY1, AEBP2, AGPAT4, AKT3, ALDH3A2, ARFGEF1, ARL6IP6, ATG14, ATN1, ATP9B, ATRNL1, CD200R1, CD226, CD2AP, CDK20, CDK5R1, CDK5RAP1, CDKN2B, CHRNB2, CHRNB4, CLCN5, CLEC12A, CLVS1, CMPK2, COLGALT2, CPNE8, CRKL, CRLS1, CRY2, CYB561A3, DCAF8, DGKB, DIAPH1, DNAJB4, DUSP19, DYNC1LI2, DYNLT5, E2F3, ECM2, EDAR, EDIL3, EGR3, EIF3A, EME1, EMG1, ENSA, F13A1, FAM124A, FAM81A, FAN1, FNTA, GALNT2, GFPT1, GLYCTK, GPR26, HERC4, HINT3, HMG20A, HMOX2, HSPB7, IHH, IKZF2, IL1R1, KCNMB2, KLHL18, KRT76, LARP1B, LATS1, LRP6, MAB21L3, MALT1, MAP3K2, MAP3K3, MASP2, MBD3, MYO5C, NECAP1, NFE2L1, NFRKB, NXPH4, PABIR2, PACRGL, PADI1, PGM2L1, PHIP, PIKFYVE, PLEKHG4B, PLPBP, POU3F2, PPM1E, PRSS23, PTH, RAB11FIP2, RAPGEF1, RNASEH1, RNF138, RNF207, S100A7A, SIPA1L2, SLC36A1, SLC41A3, SLC9A6, SLITRK1, SMAD2, SORCS1, SPTSSB, STK33, TBC1D22A, TCAIM, TDRKH, TEDDM1, TEPSIN, TGIF2, THAP6, TLK2, TMCC1, TMEM127, TMEM170A, U2SURP, VPS37A, XPO7, YWHAH, ZBTB33, ZBTB39, ZNF362, ZNF567, ZNRF3, ZSCAN25
Column: 1476-4598-13-123-S17.xlsx-Additional_File_17-Unnamed_9

Paper: PMC4050407
